Paper: PMC6249855
Source: Rummagene, which extracts columns of genes from supplementary tables. Genes are given as human symbols even where the study used another organism, and not in the table's order.

Column: 12867_2018_115_MOESM2_ESM.xlsx-DifARNZTZMN-GeneName
Caption: TZ, and 300 genes were under-expressed (list of differentially expressed probes in Additional file **2**)  Additional file 2: Table S1. Differentially expressed probes between TZ and PBZ pooled samples transcriptomic analysis
Genes (349): ABCC3, ABCG4, ABLIM2, ACVR1C, ADAM11, ADIRF, ADM, ADRA1B, AIFM3, ANGPT2, ANO3, ANXA2, AQP1, ARHGDIG, ARHGEF7, ASPM, ATP2B3, ATP6V1G2, ATRNL1, BEX5, BIRC5, BSN, C1QTNF4, C1orf115, CA10, CA11, CA12, CA9, CABP1, CACNA2D3, CALY, CAMK1G, CAMK2A, CAMK2B, CAMKV, CARTPT, CBFA2T3, CBLN2, CCK, CCKBR, CCL2, CCNB2, CD163, CD44, CD99, CDCA2, CDCA7, CDH18, CDH22, CDKL5, CELF4, CENPF, CHGA, CHGB, CHI3L1, CHI3L2, CHN1, CKMT1B, CLTB, CNTNAP2, COL1A1, COL1A2, COL3A1, COL4A1, COL4A2, CORO6, CPLX1, CPLX2, CPNE6, CREG2, CRH, CRLF1, CRYM, CUX2, DACH2, DDN, DLG2, DLGAP5, DMKN, DMTN, DNM1, DOK6, DYNC1I1, E2F2, EGR4, EMX2, ENC1, EPCIP, EPHB6, ERC2, ERICH3, ETNPPL, EZH2, F2R, FAM153A, FAM81A, FBLIM1, FBXL16, FBXO2, FBXO41, FCGBP, FN1, FRMPD2, FSTL5, FXYD1, GABBR2, GABRA1, GABRA2, GABRD, GABRG1, GABRG2, GAD2, GALNT17, GALNT9, GALNTL5, GDA, GFOD1, GFRA2, GJB2, GLS, GLS2, GLT1D1, GNG3, GPR26, GREM2, GRIN1, GRIN2C, GRM1, GSC, GSTM5, HILPDA, HLF, HMOX1, HOXA4, HOXA5, HOXA7, HOXC9, HS3ST2, HS3ST4, HS6ST3, HSPA6, HTR2A, HTR5A, IBSP, ICAM5, IGF2BP3, IGFBP2, IGFBP3, IGFBP5, INA, ITPKA, JAKMIP1, JPH3, KALRN, KCNAB2, KCNB1, KCNC1, KCNC2, KCNE4, KCNH3, KCNJ4, KCNK1, KCNK12, KCNMA1, KCNQ2, KCNS1, KCTD16, KIAA0319, KIAA0513, KIF5A, KIFC1, KLHDC8A, KNDC1, KRT222, LGI1, LHX6, LINGO2, LOXL2, LPL, LRFN2, LRTM2, LTF, LY6H, MAL2, MAST1, MATK, MEST, MGAT5B, MICAL2, MPPED1, MYT1L, NAP1L2, NBEA, NCDN, NDC80, NECAB1, NEFH, NEFL, NEFM, NES, NEURL1, NEUROD2, NGB, NGEF, NMNAT2, NOX4, NPM2, NPTX1, NRGN, NSG2, NUF2, OGDHL, OLFM1, OPALIN, OTP, OXTR, PACSIN1, PAK6, PARM1, PBK, PCLAF, PCOLCE2, PCSK2, PDE2A, PHYHIP, PIMREG, PLAU, PLCXD3, PLEK2, PNMA3, PNMA5, PNMT, PPP1R16B, PPP1R1A, PPP1R1B, PPP2R2C, PPP4R4, PRKCB, PRSS2, PRSS3, PTPN5, PTPRT, PVALB, PWWP3B, PXDN, RAB26, RASAL1, RASL10A, RBFOX1, RBM11, RBP4, RCAN2, RGS1, RGS4, RIMS2, RIMS3, RNF43, RPRML, RSPO2, RTN1, RTN4R, RTN4RL1, RUNDC3A, RYR2, SAA1, SAA2, SCN2B, SERPINA3, SERPINI1, SGSM1, SH2D5, SH3GL2, SHANK2, SHISAL1, SLC12A5, SLC16A3, SLC1A2, SLC30A3, SLC32A1, SLC35F3, SLC60A1, SLC7A4, SLITRK4, SMIM43, SNAP25, SNCA, SNCB, SNCG, SOCS3, SOHLH1, SOWAHA, SOX11, SOX4, SPMIP6, SPOCD1, SPTB, SRPX, SRPX2, SRRM4, SST, SSTR1, STAR, STC2, STEAP2, STEAP3, STMN2, STX1A, STXBP5L, STYK1, SULT4A1, SV2B, SVOP, SYN1, SYN2, SYNGR3, SYNPO, SYNPR, SYP, SYT1, SYT13, SYT4, TAC3, TAFA2, TAGLN3, TCERG1L, TFPI, TGFBI, TIMP1, TMEM130, TMEM266, TMEM45A, TNC, TNFRSF12A, TNNT2, TOP2A, TSPOAP1, TUBA1C, TUBA4A, TUBA8, UBD, UBE2C, VEGFA, VSNL1, VSTM2L, WIF1, XK, YPEL4, ZMAT4, ZNF365

Column: 12867_2018_115_MOESM2_ESM.xlsx-UpARNZTZMN-GeneName
Genes (91): ABCC3, ADM, ANGPT2, ANXA2, AQP1, ASPM, BIRC5, CA12, CA9, CCL2, CCNB2, CD163, CD44, CD99, CDCA2, CDCA7, CENPF, CHI3L1, CHI3L2, COL1A1, COL1A2, COL3A1, COL4A1, COL4A2, DLGAP5, E2F2, EPCIP, EZH2, F2R, FBLIM1, FCGBP, FN1, GJB2, GSC, HILPDA, HMOX1, HOXA4, HOXA5, HOXA7, HOXC9, HSPA6, IBSP, IGF2BP3, IGFBP2, IGFBP3, IGFBP5, KCNE4, KCNQ2, KIFC1, KLHDC8A, LOXL2, LPL, LTF, MEST, NDC80, NES, NOX4, NUF2, OTP, OXTR, PBK, PCLAF, PCOLCE2, PIMREG, PLAU, PLEK2, PXDN, RGS1, SAA1, SAA2, SERPINA3, SLC16A3, SOCS3, SOX11, SOX4, SPOCD1, SRPX, SRPX2, STC2, STEAP3, TFPI, TGFBI, TIMP1, TMEM45A, TNC, TNFRSF12A, TOP2A, TUBA1C, UBD, UBE2C, VEGFA

Column: 12867_2018_115_MOESM2_ESM.xlsx-DownARNZTZMN-GeneName
Genes (256): ABCG4, ABLIM2, ACVR1C, ADAM11, ADIRF, ADRA1B, AIFM3, ANO3, ARHGDIG, ARHGEF7, ATP2B3, ATP6V1G2, ATRNL1, BEX5, BSN, C1QTNF4, C1orf115, CA10, CA11, CABP1, CACNA2D3, CALY, CAMK1G, CAMK2A, CAMK2B, CAMKV, CARTPT, CBFA2T3, CBLN2, CCK, CCKBR, CDH18, CDH22, CDKL5, CELF4, CHGA, CHGB, CHN1, CKMT1B, CLTB, CNTNAP2, CORO6, CPLX1, CPLX2, CPNE6, CREG2, CRH, CRLF1, CRYM, CUX2, DACH2, DDN, DLG2, DMKN, DMTN, DNM1, DOK6, DYNC1I1, EGR4, EMX2, ENC1, EPHB6, ERC2, ERICH3, FAM153A, FAM81A, FBXL16, FBXO2, FBXO41, FRMPD2, FSTL5, FXYD1, GABBR2, GABRA1, GABRA2, GABRD, GABRG1, GABRG2, GAD2, GALNT17, GALNT9, GALNTL5, GDA, GFOD1, GFRA2, GLS, GLS2, GLT1D1, GNG3, GPR26, GREM2, GRIN1, GRIN2C, GRM1, GSTM5, HLF, HS3ST2, HS3ST4, HS6ST3, HTR2A, HTR5A, ICAM5, INA, ITPKA, JAKMIP1, JPH3, KALRN, KCNAB2, KCNB1, KCNC1, KCNC2, KCNH3, KCNJ4, KCNK1, KCNK12, KCNMA1, KCNS1, KCTD16, KIAA0319, KIAA0513, KIF5A, KNDC1, KRT222, LGI1, LHX6, LINGO2, LRFN2, LRTM2, LY6H, MAL2, MAST1, MATK, MGAT5B, MICAL2, MPPED1, MYT1L, NAP1L2, NBEA, NCDN, NECAB1, NEFH, NEFL, NEFM, NEURL1, NEUROD2, NGB, NGEF, NMNAT2, NPM2, NPTX1, NRGN, NSG2, OGDHL, OLFM1, OPALIN, PACSIN1, PAK6, PARM1, PCSK2, PDE2A, PHYHIP, PLCXD3, PNMA3, PNMA5, PNMT, PPP1R16B, PPP1R1A, PPP1R1B, PPP2R2C, PPP4R4, PRKCB, PRSS2, PRSS3, PTPN5, PTPRT, PVALB, PWWP3B, RAB26, RASAL1, RASL10A, RBFOX1, RBM11, RBP4, RCAN2, RGS4, RIMS2, RIMS3, RNF43, RPRML, RSPO2, RTN1, RTN4R, RUNDC3A, RYR2, SCN2B, SERPINI1, SGSM1, SH2D5, SH3GL2, SHANK2, SHISAL1, SLC12A5, SLC1A2, SLC30A3, SLC32A1, SLC35F3, SLC60A1, SLC7A4, SLITRK4, SMIM43, SNAP25, SNCA, SNCB, SNCG, SOHLH1, SOWAHA, SPMIP6, SPTB, SRRM4, SST, SSTR1, STAR, STEAP2, STMN2, STX1A, STXBP5L, STYK1, SULT4A1, SV2B, SVOP, SYN1, SYN2, SYNGR3, SYNPO, SYNPR, SYP, SYT1, SYT13, SYT4, TAC3, TAFA2, TAGLN3, TCERG1L, TMEM130, TMEM266, TNNT2, TSPOAP1, TUBA4A, TUBA8, VSNL1, VSTM2L, WIF1, XK, YPEL4, ZMAT4, ZNF365

Column: 12867_2018_115_MOESM4_ESM.xlsx-TFBSs-Gene
Caption: from the open reading frames of the altered proteins identified (Table 5, Additional file **4**)  Additional file 4: Table S3. List of identified TFBS located upstream of deregulated proteins’ coding region
Genes (37): ACTB, ALB, ALDOA, ATP1A1, ATP1A2, ATP1A3, ATP5F1A, ENO1, GDI1, GFAP, H2AC6, H4C1, H4C11, H4C12, H4C13, H4C16, H4C2, H4C3, H4C4, H4C5, H4C6, H4C8, HK1, HSP90AA1, HSPA8, MBP, PGAM1, PRDX2, SLC25A5, STXBP1, SYN1, TUBB2A, TUBB4B, VAMP2, YWHAB, YWHAG, YWHAZ

Column: 12867_2018_115_MOESM4_ESM.xlsx-TranscriptionFactors-Transcription_Factor
Genes (38): ATF1, ATF2, ATF4, ATF5, ATF6, ATF6B, ATF7, BACH1, BACH2, BATF, BATF2, BATF3, CREB1, CREB3, CREB3L1, CREB3L2, CREB3L3, CREB3L4, CREB5, CREM, FOS, FOSL1, FOSL2, JUN, JUNB, JUND, MAFA, MAFB, MEF2A, NFE2, NFE2L2, NFE2L3, NFIL3, PPARG, REST, RXRA, TOPORS, XBP1
